Gene lists read by software from the paper's tables and supplementary files (Rummagene). Names were converted to human gene symbols, whatever the organism studied; row order is not kept.

Genes (5): COL1A1, L1CAM, MAT2A, SERPINA3, TSPAN3
Column: oncotarget-08-41866.nxml--Gene
Caption: RT-qPCR described above and the list of the primers used are shown in Table **2**  List of primers used in RT-qPCR assay for mRNA targets in mutated vs wild type sporadic desmoidsCOL1A1MAT2AL1CAMSERPINA3TSPAN3β-actin

Paper: PMC5522034
